Paper: PMC11831854
Source: Rummagene, which extracts columns of genes from supplementary tables. Genes are given as human symbols even where the study used another organism, and not in the table's order.

Column: 12967_2025_6208_MOESM1_ESM.docx-0-GENE
Genes (14): SOSTDC1 GREM1 TCF7 DMP1 LEF1 APC AXIN2 DSPP SPP1 BMP4 RUNX2 BGLAP DKK3 SP7
